Paper: PMC10115983
Source: Rummagene, which extracts columns of genes from supplementary tables. Genes are given as human symbols even where the study used another organism, and not in the table's order.

Column: Table1.DOCX-1-Gene
Caption: Click here for additional data file
Genes (48): FAM162A, KDM3A, PDK1, ANGPTL4, GAPDH, GBE1, NDRG1, ALDOA, FOS, CITED2, HK2, IGFBP3, ENO1, SERPINE1, ADM, LOX, PPFIA4, HK1, ISG20, PGK1, MXI1, RBPJ, NFIL3, LDHA, PGM1, GYS1, SDC2, BNIP3L, ENO2, MAFF, PFKL, SLC2A3, TPI1, PFKP, AK4, VEGFA, JUN, DDIT4, BHLHE40, GPI, P4HA1, SLC2A1, GCK, CCNG2, MIF, ALDOC, PFKFB3, P4HA2

Column: Table1.DOCX-1-Gene_1
Caption: Click here for additional data file
Genes (48): VLDLR, TMEM45A, CSRP2, ALDOB, IGFBP1, GAA, GAPDHS, DUSP1, ATF3, AMPD3, PKLR, F3, CHST2, JMJD6, HMOX1, SAP30, PLAUR, GPC3, PNRC1, ZNF292, ENO3, IRS2, EXT1, CDKN1A, PYGM, SDC4, ANKZF1, WSB1, BCAN, ZFP36, EGFR, S100A4, STC1, STC2, ERRFI1, GALK1, UGP2, IER3, CAV1, NDST1, RRAGD, BTG1, TGFB3, PGF, PDK3, EDN2, RORA, PLIN2

Column: Table1.DOCX-2-Gene
Caption: Click here for additional data file
Genes (47): MT1E, TNFAIP3, PPARGC1A, DPYSL4, CHST3, BGN, NAGK, BCL2, DDIT3, PRKCA, TKTL1, PRDX5, LXN, CP, EFNA3, GPC4, PKP1, PGAM2, ATP7A, NR3C1, PPP1R15A, KLF6, SLC37A4, GCNT2, KLHL24, ADORA2B, ANXA2, SDC3, CA12, CDKN1B, PIM1, PPP1R3C, BRS3, KLF7, PGM2, SCARB1, MT2A, B4GALNT2, TIPARP, TPD52, CXCR4, SLC25A1, DTNA, KDELR3, HS3ST1, HAS1, HEXA

Column: Table1.DOCX-2-Gene_1
Caption: Click here for additional data file
Genes (47): FOXO3, VHL, B3GALT6, COL5A1, KIF5A, DCN, SELENBP1, GRHPR, MAP3K1, INHA, HACL2, CASP6, XPNPEP1, NEDD4L, SULT2B1, SIAH2, FBP1, ACKR3, GPC1, NDST2, TGFBI, SRPX, EFNA1, LDHC, TPBG, SLC2A5, PAM, AKAP12, NCAN, ETS1, GLRX, IL6, HSPA5, TPST2, PLAC8, HOXB9, FOSL2, PHKG1, PDGFB, TGM2, PCK1, CDKN1C, SLC6A6, HDLBP, LALBA, TES, MYH9

Column: Table1.DOCX-3-gene
Caption: Click here for additional data file
Genes (38): LOX, GCK, JUN, CCNG2, GYS1, ALDOA, P4HA1, PDK1, DDIT4, FOS, SLC2A3, ENO2, PGM1, NFIL3, GAPDH, PFKP, LDHA, TPI1, PFKFB3, ENO1, IGFBP3, ALDOC, ADM, HK2, FAM162A, PGK1, ANGPTL4, PPFIA4, GPI, RBPJ, BNIP3L, NDRG1, AK4, PFKL, HK1, KDM3A, SLC2A1, MAFF

Column: Table1.DOCX-4-gene
Caption: Click here for additional data file
Genes (38): MT1E, CDKN1A, TNFAIP3, KDELR3, CP, PPP1R3C, CHST3, LXN, CXCR4, MIF, PRKCA, HS3ST1, DTNA, GPC4, DDIT3, NR3C1, SLC37A4, SDC3, ANXA2, KLF7, KLF6, PKP1, MT2A, PPARGC1A, DPYSL4, GCNT2, PPP1R15A, HEXA, RORA, ADORA2B, PGM2, CA12, TPD52, EFNA3, B4GALNT2, NAGK, DUSP1, TIPARP

Column: Table1.DOCX-5-gene
Caption: Click here for additional data file
Genes (42): VLDLR, PNRC1, ATF3, ZNF292, BCAN, GALK1, SAP30, IRS2, RRAGD, EXT1, WSB1, CHST2, TMEM45A, GAPDHS, BTG1, PKLR, S100A4, UGP2, PYGM, F3, CAV1, EDN2, IER3, SELENBP1, STC2, SULT2B1, PGF, CSRP2, AMPD3, CITED2, SDC4, HMOX1, EGFR, PDK3, JMJD6, ENO3, GAA, ZFP36, NDST1, GPC3, PLIN2, ANKZF1

Column: Table1.DOCX-6-gene
Caption: Click here for additional data file
Genes (42): ETS1, COL5A1, TGFBI, HOXB9, LDHC, XPNPEP1, KIF5A, HACL2, HSPA5, B3GALT6, GLRX, PAM, TPST2, MYH9, CASP6, KLHL24, TGM2, SRPX, TPBG, PLAC8, SLC6A6, NEDD4L, VHL, SLC2A5, AKAP12, DCN, FBP1, ACKR3, INHA, SIAH2, PDGFB, SDC2, NCAN, PHKG1, HAS1, GRHPR, IL6, CDKN1C, HDLBP, SLC25A1, GPC1, FOXO3

Column: Table1.DOCX-7-gene
Caption: Click here for additional data file
Genes (41): ENO1, CAV1, TGM2, PGM1, PRKCA, IER3, SULT2B1, STC2, PFKP, BCAN, SELENBP1, ANXA2, ALDOA, SLC2A1, LOX, HAS1, GPC4, PGM2, EXT1, ENO3, CDKN1A, P4HA1, MIF, RORA, AKAP12, COL5A1, MAFF, LDHA, HSPA5, TGFBI, MT2A, PDGFB, TPI1, TPBG, GAPDH, TMEM45A, INHA, ANGPTL4, DDIT4, ADM, PLIN2
